Paper: PMC9782328
Source: Rummagene, which extracts columns of genes from supplementary tables. Genes are given as human symbols even where the study used another organism, and not in the table's order.

Column: curr-urol-16-099.nxml--Unnamed_0
Caption: Mutations were detected in all the patients with a median number of 15 (range 1**2**)  Number of the identified gene alterations in plasma and urine cfDNAGenesALKAPCATMCDKN2ACSF1REGFRERBB4FGFR1FGFR3FLT3HRASIDH1JAK3KDRKITMETMLH1NOTH1PDGFRAPIK3CAPTENRB1RETSMAD4SMOSTK11TP53VHLTotal
Genes (27): ALK, APC, ATM, CDKN2A, CSF1R, EGFR, ERBB4, FGFR1, FGFR3, FLT3, HRAS, IDH1, JAK3, KDR, KIT, MET, MLH1, PDGFRA, PIK3CA, PTEN, RB1, RET, SMAD4, SMO, STK11, TP53, VHL
